Paper: PMC11973031 (part 1 of 3)
Gene lists read by software from the paper's tables and supplementary files (Rummagene). Names were converted to human gene symbols, whatever the organism studied; row order is not kept.

Column: 18_2025_5677_MOESM2_ESM.xlsx-fig2B-Supplemental_Table_Differential_expression_of_development_genes_related_to_Fig_2B; 18_2025_5677_MOESM2_ESM.xlsx-fig2B-Unnamed_9
Genes (79): SYT7, ALOX12, ITGA8, H4C13, TSPAN11, ESPNL, NUPR1, TTC36, RASL10B, TMEM217, ANGPTL6, AZGP1, FGD1, CD83, STBD1, WBP2NL, PHKA1, SLCO5A1, CFAP263, GPX8, PPP1R27, H3C1, BATF3, OSBPL5, AFM, TSHZ3, DCHS1, H2BC3, CCBE1, HAO1, PTPRZ1, GEM, TNFSF9, PABPC5, GGT6, HAO2, CCDC80, RAB33A, OASL, BBOX1, BTNL9, NES, AXIN2, STXBP5L, UGT2A3, MIXL1, CFHR2, PLPP7, IKBKE, PKP3, TMEM233, ZNF385B, PCDH18, TUBB2B, SFRP1, OOEP, MR1, SLC22A31, SDCBP2, SLC6A1, NCAM1, RAB7B, AMHR2, SP140, CYP11A1, UGT2B7, DEGS2, NAP1L3, RORC, ACTN3, RGS9, ADAMTS2, THBS2, ADH1B, GPR63, SDR42E2, OR7C1, TUB, DLL1

Column: 18_2025_5677_MOESM2_ESM.xlsx-fig5D-Supplemental_Table_Cluster_differential_expression_genes_used_for_heatmap_related_to_Fig_5D
Genes (1896): NDUFS2, SAP18, EVI5, PHIP, SEC11C, ATXN1, NFAT5, ITPR2, EFNA1, TECR, KNG1, ECI1, FAAP20, HERC1, CHCHD10, MRPL22, ABCD3, RPL3, NCKAP1, LCN2, QKI, CD151, ERP29, ARHGEF12, SNX17, PDCD6, HPGD, KRT8, PGRMC1, CMBL, ISCU, ECI2, NQO1, MEF2A, EMC6, DEK, SAT1, CYP2C19, HMGN2, JADE1, LIN7A, PPP1R9A, TOMM6, FMNL2, RPL23A, RPS16, UGT2A3, NUTF2, ATP6V0B, TMEM50A, APIP, FLNB, EID1, TNKS, EML4, SLC25A6, PTBP2, ATP5MG, CST3, USP40, PHB1, TPM3, UQCC3, RNH1, PDE3B, NIPSNAP1, CCAR1, GLDC, YIPF3, SPATS2L, POP5, ZFP36, AACS, MRPL37, C6orf89, RASEF, VDAC2, PCNX1, PPP2R1A, NHP2, HP, NFKBIA, HPX, C12orf75, NDUFS7, RPL15, NPM1, IGBP1, EIF4A1, NDUFB3, MANBA, TTC28, LDLRAD3, RABL6, ERC1, SBDS, AP3B1, NDUFS6, XYLB, STOM, ANKS1A, TNS3, GPHN, MRPL14, EPB41L5, RPL8, HPN, BRI3, WDR26, RPS4X, ATP6V1G1, GBF1, RTL8C, PDHA1, NDUFB5, MRPS35, BRWD1, AGFG1, ST13, SLC25A5, THRB, ABL1, CAPN2, NDUFB9, SSR1, SRSF4, RAB11A, BRAF, ACBD6, ATP2B1, PSMC1, HS3ST4, TBL1XR1, PLAAT3, RXRA, SCAND1, GTF3A, IL32, NDUFAB1, MIA2, PHPT1, GNB2, TCF7L2, ATXN2, CAMLG, GAS2, ID2, TPM4, FGF13, CTSA, MT-CYB, USP22, MT-ND5, PSD3, CLPX, CLU, HCFC1R1, PTDSS1, FNDC3B, ALCAM, BKGD, SDCBP, GPRC5C, ATP5PF, VPS29, PRKAG2, AK4, ESD, SKP1, HECTD1, SNRNP70, SNRPG, PBDC1, TENM3, RALY, MACF1, AGR2, TUSC3, PRAP1, PRDX5, ANPEP, NAXE, MAP4K3, CCNG1, APOA1, HNRNPDL, RPL26, CAMTA1, SRSF3, CUL5, AKAP9, ATP5PO, NDUFA11, TPT1, MYDGF, PSCA, LONP2, SCARB1, TADA3, FKBP5, YBX3, CLMN, MRFAP1, PSME2, MRPL27, NEDD9, LSM2, GTF3C6, ACYP2, PLOD1, AFF4, MEA1, CBLB, EMC4, NXN, RAPGEF2, SCAF11, MARCKSL1, RNASEK, SURF4, SSBP1, RPS8, NSMCE2, SETD5, DGCR6L, HIGD2A, B2M, ELOVL5, TFDP2, JTB, ARL6IP4, SPIDR, LLGL2, RPL22, NDUFS3, ARL1, AIG1, CPQ, SYNGR2, SHMT1, MAPK1, ISG20, PARP8, FDFT1, PON2, GRN, LAMTOR5, GHITM, CWC15, WDR1, KDELR2, TMEM134, GCH1, GOLGA4, PDCD5, SF3B5, SYNE2, ARPC1A, ZNHIT1, MOB1A, POLR2K, DENND4A, SS18L2, BPTF, CAPZB, LASP1, CALM2, BASP1, MMP24OS, TRPC4AP, MAML3, RERE, CYSTM1, MAN1A1, ATAD2B, LAMTOR1, DST, LRP10, TFF1, RBPMS, ANXA3, DHRS3, SND1, MOV10, DPM1, TUBA1C, BMPR2, PHF21A, TAF15, CELF1, ADD1, FUS, PA2G4, GRINA, AGXT, BSG, MRPL47, NCOA2, STOML2, PNPLA3, ARF6, SERP1, GOT2, CHP1, RPL32, MSMO1, R3HDM1, OST4, ARPC4, FTL, ZMYM2, SLC38A2, SDCCAG8, CITED2, MRPS6, FBXO21, TCF12, ITSN2, DAPK2, CCNYL1, YWHAB, GLO1, TMBIM4, PSMD7, DIAPH2, NEDD8, RPS19BP1, FAM222B, CREB1, MARK3, CSTB, ALDH7A1, LITAF, PPP6R3, SEC63, SNTB1, LSM4, COX5A, TMBIM1, MICOS13, APOA4, CLTB, MTA3, RPS13, NEU1, ECHS1, SDHD, MCUB, APOH, CNTLN, BNIP3, DCTN3, RPS10, UBR5, NDUFA8, MBNL2, RBIS, REXO2, PSME4, ECHDC2, RPL14, LRRFIP2, SNRPC, ADNP, SSR2, GSTO1, PROC, TOR1AIP2, MYL12A, PEPD, APOA2, ASAP1, CDC42BPA, SMDT1, SERINC2, H3-3A, DIP2B, PARK7, DBI, IDH3G, HSBP1, CPPED1, RAB5IF, HABP2, RPL9, CAST, PYGB, GABARAPL2, RIC1, EMC3, NKTR, SEC61B, UVRAG, RPS18, VTN, NDRG1, TRAPPC3, TMEM230, SSNA1, CISD2, HDAC8, TMEM181, RPL11, LARP1, MGMT, DENND5B, PATJ, TSPAN4, RSF1, PRKN, ANXA11, HERPUD1, DDB1, PLAAT4, IFI27L1, FAM20C, LGALS3, PFN2, MTIF3, LSM3, TALDO1, ZNF148, ZFAND3, BCKDHB, S100P, MRPL52, GADD45GIP1, GPBP1L1, NOL7, PCBP2, CYC1, F2, ATP5ME, TMEM150A, PIAS2, PUM2, NINJ1, VDAC3, RANBP1, ACSL1, CTSD, SUMO2, SMYD3, APEX1, COX6C, SUB1, UAP1, MRPS34, TRIM44, ATP5MF, BBX, QPRT, ACSL3, DPY30, ROCK1, VCAM1, ARPC1B, LUC7L2, GLRX, CD59, POLR2E, AP1S3, CHMP4B, DHRS7, GSTM3, ZCCHC7, TMED9, GJB1, PSMA3, PNISR, PXMP2, CIRBP, VMP1, HINT2, ANAPC13, HNRNPF, NFIA, TOMM22, LNX2, XRN1, OXA1L, EPHX2, PTK2, KANK1, C18orf32, REX1BD, CXCL16, UGT2B15, ZKSCAN1, ARFGEF2, CCND3, ECHDC1, DCXR, RAB18, PGM1, RPL36, SHROOM3, PSMG2, CHMP2A, PGAM1, PLEKHA7, ZNF644, ANXA6, APOB, ERBIN, PGC, APOE, FNBP1L, MDH1, SCML1, MT-ND2, KIF1B, RPL30, OCIAD2, MYL6, S100A16, EIF1AY, TUBB, TOMM5, AOPEP, NUCB1, AFMID, ANKRD17, FAM13A, FKBP8, CAPN1, PPP1R12A, TMOD1, HLCS, RAP1GDS1, NDUFA9, NDUFA5, ACLY, SSU72, POLR2F, USP3, ANP32B, IL1RAP, SLC25A39, PPP1R7, MYCBP2, HADH, TXNL1, CHCHD2, PITPNC1, TRAPPC6A, ENO1, INTS6, PEG10, EML6, AFF3, UBE2I, HAAO, POLR2I, WWP1, ENDOG, WDR83OS, TIMM13, NRDC, OCIAD1, GUCA2B, PFN1, DCTN2, FOXN3, GNG10, RBM6, RREB1, ITGB5, RHOC, DNAJC19, RBM47, SLC44A1, GSTA1, NBEAL1, COX8A, FHIT, MRPL43, DHCR24, PERP, CYP4F3, NIPBL, RAMP1, FDPS, TUBA1B, TJP1, POLR2L, MRPL21, TMEM126A, PDXK, TNIP1, PHKA2, UXT, SMIM20, CAMK2D, PPCS, LSS, RBM25, PBRM1, FTH1, KYNU, FOXJ3, COMMD3, SIDT2, SMS, ATP8B1, PAK1, RNF149, PRR13, ABCC6, MRPL34, FRYL, RPL29, ARL6IP5, IL1R1, JARID2, TMT1B, CLIP1, BEX3, CSNK2B, LPP, PYURF, OSTC, MEAF6, COX7B, NEDD4, NAP1L1, STRAP, TBC1D5, GUK1, ITIH2, F11R, RPL12, RPS4Y1, MAGED1, APOC2, MANF, KCMF1, IBTK, TTC17, TXNIP, YWHAZ, ABHD3, POLR1D, MRPS24, PSMD2, RPS20, XPO1, RPS27, PPP4C, ABCC3, RPL36A, CCT8, SDC1, ACO1, IP6K2, TCEA1, RARRES2, ARHGEF10L, ADI1, TRAPPC5, ARHGAP42, FARS2, TMEM258, TMEM167A, S100A6, P4HA1, RALYL, CMPK1, CSNK2A1, MRPL28, RPLP0, SUMO1, CHD9, NDUFA6, ACAA1, KBTBD4, H2AJ, C2, ACP1, ATP6V0C, ILF2, DOCK5, GTF2A2, ATP5MC3, DCAF6, GLCE, RBCK1, BRK1, TMA7, TMEM14C, PPP1CC, GLUL, PUF60, ANXA5, NDUFB11, HNRNPK, AP3S1, USP34, VPS13B, VSTM2L, SYF2, EIF3I, NBAS, MICOS10, SRSF9, BTG1, MAGI3, CCDC124, TSKU, VDAC1, USP9Y, MAPK6, SEM1, PDHB, RAPGEF6, ATP5MK, DGUOK, ALKBH7, PPA2, ARPC3, TAF9, ALDH3A2, COX4I1, NHSL3, HAX1, IMP3, SNX14, ZC3H14, COX7A2, RAD51B, MRPS7, ARFGAP3, NFE2L2, TMCO1, SELENOT, DMAC1, RGN, DAZAP2, PCSK5, ELP4, ARRDC3, CYP3A4, RNF128, UQCR11, CPE, HSPA1A, SRM, ARIH1, NUMB, HNRNPA0, RSBN1L, SLC25A13, CDC42, NRBP2, TTLL5, WASHC3, RNF145, PRDX2, RAB4A, FAU, NDUFA2, CDC40, MRPS12, RPL7, CNIH4, CMIP, ADIPOR1, PCMT1, CRADD, TXNL4A, LAMTOR4, SNRPD1, PPP1CB, NAMPT, C1orf122, KRT18, FOXO3, UMAD1, NOP10, KLF12, EGFR, LSM1, PSMB6, ACAD11, KRTCAP2, KDM4C, CTSB, ATRN, EXOC4, RWDD1, HK1, CIAO2B, VAT1, NARS1, SC5D, NANS, ANAPC11, PTRHD1, SLC9D1, TCP1, CAPZA2, ARF5, RABGEF1, BTBD9, PER1, STRBP, RPS3A, RPS12, CUL3, RAN, ATP9B, RPS2, ALDH2, ANKHD1, UFC1, YWHAE, N4BP2L2, CLPP, SLC25A33, GSN, RPL13, WDFY1, BIRC6, UQCRC1, YIF1A, HSD17B6, ANKRD11, MAP4, ASAH1, CCT2, ARF1, RPL35A, DUSP16, TSPAN3, SNRPD2, APPL2, ITCH, TF, CNKSR3, RPL7A, SRI, ARHGAP12, IFI30, RNF5, GIPC1, UBE3A, UBE2V2, FASN, MSI2, CERS6, TCAF1, SOS1, PBX1, EPB41, RPS5, ATP1B1, PRDX1, EIF6, ERH, SEC24A, KLF3, ERLEC1, THOC7, CYCS, LAGE3, SUMF1, METTL9, MYH9, SERPINA1, COX7A2L, ATF7, CCNI, EEF2, AAMDC, NPAS2, NLK, HMGN1, ATRX, ERBB3, RPL27, RTN4, SNU13, NDUFA1, MALSU1, UQCC2, WAC, CREB3L3, FNIP2, VAMP2, CALM1, PPIB, ID1, ZNF518A, RPS15A, SELENOW, NDUFAF3, MRPL17, ATP1A1, C3, NAA10, AGO3, TRAPPC1, SRP19, HPCAL1, SLC35F5, TXN2, RPL36AL, DAD1, RPS9, HSP90AB1, RBX1, ENTPD2, UBE2D2, ATP6V0D1, RAD23A, FIBP, SLC7A7, GNAQ, AHSG, TLE1, ILK, SNRPE, CPB2, CASK, EEF1A1, PTGES3, VPS35, MGAT1, SHANK2, RBM3, SQLE, STAG1, HSP90B1, UBC, AHNAK, NDUFS5, TMEM14A, SRSF11, PRRC2B, DHRSX, KIDINS220, RAB6A, MRPL23, MYBPC1, ATOH8, TAGLN2, SIPA1L1, TNRC6B, ANXA2, AGAP1, KMT5B, BAZ2B, GNG5, NDUFA3, PNRC1, MRPL13, CCDC88A, AKR1B1, ACTN1, DOCK7, SEPTIN9, PSMC5, MT-ND6, RPL10, HM13, MRPL32, TSPAN13, GAPDH, STK3, ATP5MJ, PPP2R5E, JAK1, CDH1, PBX3, CALM3, CREB3L1, RPS7, SETD2, TEX2, CDC42SE2, SELENOH, NCKAP5, LAPTM4A, GNS, LSM7, ACACA, DDX17, EIF2S2, EPHX1, HIBADH, RAC1, SNRPN, TLE5, SERPINB1, PSMB1, NDUFB7, AUTS2, MT1X, PIK3R3, SLC20A2, CNN3, TBCA, UQCRB, RPL10A, COX16, CTDSP1, CA12, COG5, SERINC1, ATP6AP2, TIMP3, YWHAQ, PSMA6, OSBPL9, HSPB1, NPC2, MPG, GSTP1, RDX, METTL5, AFF1, RPL26L1, ARID4B, PTEN, SLC50A1, SARAF, BCAS3, RPS25, LMBRD1, BANF1, ARID5B, PHACTR4, EDF1, FAM174C, PNKD, TRIP12, NDUFA13, PAIP2, SRPK2, SPPL3, GBE1, BUD31, BNIP3L, SURF1, SCAP, PPDPF, PTMA, TMED3, ATP5MC1, SLC39A14, WSB1, TMEM120A, SQSTM1, SOD1, ATP5MC2, CUTA, CAVIN1, PPP3CA, TPI1, STAU2, PSMB5, UBE2R2, NENF, ATF6, ID3, KIAA1958, MRPL51, YIPF4, TUBB4B, LTAP1, RHEB, PALLD, NDUFA12, RPL27A, ZCRB1, TRIO, CBR1, EEF1D, CIAO2A, RHOA, GNAS, ATP5PD, ANKIB1, DR1, CHD2, KANSL1, SNX3, SGMS1, ELF2, PKP4, MRPL50, CD46, ARHGAP35, METTL26, DLG1, TNFRSF1A, EXOC6B, DDRGK1, PDK4, PCSK6, PTP4A2, PMVK, IL6R, NME4, EXOC6, LRP6, TXN, NDUFB6, GIGYF2, POMP, COPS6, MICAL3, MORF4L1, GMDS, COL27A1, KPNA3, MT2A, CHMP4A, VPS54, CDK5RAP2, COPZ1, ATP5PB, MARCKS, CEP57, SAMD4A, RBM8A, LSM14A, CEMIP2, ROCK2, LRBA, COXFA4, MAGI1, ARPC5, ABCC2, LPCAT3, ETHE1, SELENOS, MIB1, SH3BGRL3, KIF13A, SNRPB, DHCR7, FKBP1A, MRPL16, MLPH, REV3L, PDSS2, CPNE8, MED13, JPT1, PFDN2, MTSS1, ELL2, SEC61G, NFU1, SCAPER, AKR1C2, BAG1, ZFR, CFLAR, PLEKHJ1, ZDHHC14, MICU1, SAR1B, TPM2, HMGB1, TMED2, COX7C, KMT2C, PKM, SDC2, RPL37, AP2S1, MGST2, ZC3H15, PTS, ALB, LARP1B, FRK, PPP6R2, SCFD1, RACK1, EGLN3, SORD, GCHFR, ZSWIM6, GPBP1, ENOSF1, CCND1, ATP5F1C, HLA-A, EXT1, PARVB, RPL13A, FARP1, ALG5, NOP53, SLC25A4, VEGFA, SERF2, SLC2A4RG, TMEM98, NF1, MRPL24, PIN1, NUDC, ADAM15, MON2, LSM5, OAF, ATXN7L1, NACA, DENND1A, ELOVL2, SIVA1, CAPNS1, SELENOF, EIF3H, RPLP1, MEIS2, CDK2AP2, SRSF5, HS2ST1, SPTSSA, UQCRH, COX6B1, TPST1, SSB, BTD, ATP5F1E, RPLP2, TRAM1, SRGAP1, PRELID1, NUCB2, ABCA1, FLVCR2, MRPL18, EIF4A2, TMEM179B, DUT, PPP1R3C, IMPDH2, POLR2J, HIPK2, AZGP1, EZR, DIP2C, FADS1, ACADSB, TMEM219, COX6A1, REEP5, HIGD1A, UBAP2, COP1, ZNF706, ARL6IP1, HSPA8, ASGR1, PKN2, ITIH1, RHOU, CAMKMT, LAMP1, MUC5AC, DSTN, BCL2L1, DNPH1, CALCOCO2, CRACD, RNF167, TEAD1, ENY2, USP9X, LEPR, NDUFS1, CYP3A5, ELOB, RAB13, MXI1, MRPS18C, PTPRF, EIF3K, HSPA5, ZNF704, PDLIM5, ACO2, RNASE4, CD63, TMED4, POR, SLC25A1, MASP1, AK1, FKBP3, CFL1, PCCA, TXNDC12, SDHC, RPL18A, SNF8, BOLA3, POLD4, MTCH1, APOC3, KGD4, ASB3, UNC13B, NT5C2, RPS6, MTTP, COPE, ZNF638, RBM39, UTRN, PDS5A, C19orf53, TMBIM6, STMP1, H2AZ1, WNK1, METTL15, UBB, RPL28, FIS1, HINT1, EIF1, BEX1, SREBF2, GSTA2, ARHGEF28, A1CF, WWC2, MAP7D2, RPS15, ZNF207, CDHR3, SELENOP, KRT10, NME3, AFP, RPL19, LSR, RPSA, NDUFC1, PCYOX1, CDKAL1, THRAP3, PHC3, TMEM147, FAF1, FAM50A, SH3BGRL, COA4, COBLL1, MPC2, SLC29A1, EIF3D, TPM1, TRIR, AKR1C1, ELF1, ATP6V0E1, NLGN1, COMMD6, TMSB4X, VIL1, C19orf33, CAP1, MACROH2A1, ARID1B, C12orf57, RAPGEF4, SMAD2, ZNF292, ARF4, PAPSS1, FBXW11, STUB1, NME1, RPL18, BDH2, ACSS2, PSMD8, INVS, HEXB, AURKAIP1, BABAM2, SMAP1, RPS24, SOD2, TM4SF4, CLIC1, CDC37, PSMA4, SNX5, ATP6V1F, MCTS1, SFXN5, SUPT4H1, TSPO, HGD, CCT6A, VAPA, TRAPPC2L, ZNF395, EEF1B2, FGL1, NDFIP2, RFX7, SNRPF, LDB2, ARHGDIA, GRHPR, PPP1R12B, EIF5A, BABAM1, PSMA5, DYNLRB1, ANXA7, HNRNPH1, ATP5F1A, NSA2, SPIRE1, CLTA, CDK13, TRMT112, TSC22D3, HSD17B2, ATP5F1B, IAH1, H1-2, PTPN12, MED13L, ABRACL, ANO6, SEC11A, GSE1, GDI2, AKAP13, SMIM26, PNN, SPCS2, GPATCH8, ARL15, LAMTOR2, CHCHD1, UQCRFS1, MGST1, MRPS33, EIF3F, RPL6, RBM33, FUNDC2, CIB1, KDM2A, MPLKIP, TLK1, CCDC107, GPX4, EIF3L, KDELR1, ANGPTL4, PBLD, PHLPP1, CYB5B, DPM3, TTC38, SSR4, GCLC, SEL1L, MRPS16, KIAA1217, SPCS1, ERGIC3, SDHB, TXNRD1, UBE4B, RNF7, GLRX3, CCNY, VPS28, PAN3, STXBP2, JAGN1, ILRUN, GRSF1, MRPS21, AFDN, CCDC90B, ANAPC16, CYP4F12, NFIC, CTDSPL, SH3RF2, NGRN, CENPX, KPNA6, SF3B1, PUM1, RSL1D1, CHDH, AAMP, DPP7, SORBS2, TRIM24, EIF3E, SERTAD2, PSMD4, ADK, PAWR, ATM, APRT, TUBA4A, ATP1B3, TMEM160, PIK3C2A, MRPS15, IFI27, MBD5, GSK3B, GLG1, HERC2, SCARB2, CNBP, RPS3, WWOX, PARD3, NDUFS8, BLOC1S1, RBM26, CNOT2, IFT20, RABAC1, ABL2, EEF1G, NDUFB8, NHSL1, PGK1, MTUS1, RSL24D1, RTRAF, CBFA2T2, DOCK4, BTF3L4, UBR2, PDZD11, BCAP31, SCD, RDH11, PPA1, SPG21, SP3, SHOC2, SEC23A, MKLN1, OAZ1, ZBTB16, PLEKHA5, RBP4, HLA-C, SAR1A, NPDC1, USP53, NBL1, AKR7A2, RPL38, PRDX3, POGZ, PPARA, APBB2, ABAT, FOXP1, POLR2G, SCPEP1, HMGCR, PPARG, IGF2BP2, CRLS1, MPC1, FBXO17, ATP5F1D, RPS27L, SRPRB, UBA52, GABARAP, ITFG1, MAN2A1, TMED10, CHMP3, TKT, PLG, ARID1A, QDPR, PPIC, DNAJC8, PICALM, TBCB, EIF1B, MYO1B, LRRC8D, IFT25, BCAT2, NME2, RCL1, ABLIM1, CLASP1, CLTC, ELOVL6, NDUFA7, RPS23, STRN3, ARPC2, PLCB1, ITIH4, CDH2, NDUFB10, MYL12B, ROR2, UBE2H, UBE3C, PDE8A, WDR70, RPL4, YBX1, COPRS, SF3B6, PPM1B, MIEN1, LAMP2, EPC1, MLEC, DNAJC15, PKIB, PPM1L, RBBP7, GALE, MVD, ZFP36L1, PTPRK, CREB3, SMARCC1, DLK1, SRP9, DOCK8, FDX1, RPL5, FN1, RAB3GAP1, NRN1, CORO1B, MAP7, SAA1, DDIT4, EHBP1, RBMS3, PAPOLA, ASH1L, MET, WDFY3, MAP4K4, ATRAID, HEXA, PSMD9, PRKCA, JMJD1C, DNAJA1, MGAT4B, MPV17, OGA, TLN2, ITSN1, YWHAH, UBE2L3, FADS2, FBXL17, RPS17, EPB41L3, CUX1, PDK1, MRTFB, SMIM7, S100A13, ISG15, EIF3G, LRRC59, NUDCD2, STX12, COQ8A, TAX1BP3, ARF3, SNX6, ELOC, PDZK1, CHCHD5, PCNP, WWTR1, SENP6, PHF14, CTTN, ARL3, PDAP1, CCSER2, ATP6V1D, PSMC2, PIGP, DYNLT1, HSD17B10, SBF2, RAB5C, C1QBP, TMEM131, SNRPB2, HMGCS2, SLC38A1, ACTG1, PTPMT1, SORBS1, SELENOK, PRDX6, CCDC167, PGLS, KIAA0319L, TM4SF1, GDA, MOB4, MRPL4, ACAT1, CXADR, PAIP1, TMEM141, PARP1, SLC41A2, ECH1, SRP14, ATE1, AIMP1, PFDN5, LRRC28, SYPL1, SEPTIN11, RAF1, ZMYND8, AK2, ORMDL2, TBC1D16, MUC5B, RPL35, ACOT13, PEBP1, RAB32, RIDA, AP2M1, PSMB2, PSMB3, FAM162A, MRPL54, PSMA2, MLLT10, FCHSD2, TNRC6A, BAD, B4GALT5, UQCR10, HIF3A, TOB2, RPL24, URI1, RALBP1, SERPINB6, UBE2V1, CD164, IER3IP1, S100A10, BBLN, SSR3, COX14, CRYAB, HECTD4, LMNA, PCBD1, NICOL1, LDHB, DRAP1, RPRD2, UBXN1, MAGED2, PLPBP, FBXW7, QSOX1, TANC1, NCOA1, TAX1BP1, SETBP1, GC, PSMB7, MAP3K2, ZFP36L2, CD99, RBFOX2, PSME1, UBAC2, CRTAP, REPS1, CREB3L2, PDXDC1, VTI1B, PPIA, R3HDM2, OAT, HNRNPA1, EIF3M, ZBTB20, DNAJB6, FNIP1, CREBBP, TSLIG1, LRPPRC, RPL17, CCT3, RABGAP1L, FBXO11, PCM1, DYNLL1, NDUFB4, CYB5A, MDH2, MLF2, HNRNPC, YAP1, PTTG1IP, MRPL33, ACTR10, LGR4, ACTB, MRPL40, RPL21, ACAP2, SEC13, VKORC1, USO1, LRP1, PHB2, CYP51A1, DLD, LDHA, MTG1, TCEAL4, MRPS26, STXBP5, TMEM14B, IGF2BP3, MT-ATP6, CHPT1, PROS1, SH3D19, HOOK3, ADRM1, ATP6V1E1, NDUFV2, MGAT2, APOC1, CHMP5, GSTM4, HSD17B4, PRELID3B, ACTR3, HIBCH, HMGCS1, WDR45B, PPP1CA, EHHADH, PLXNC1, GTF2H5, HELZ, TMEM59, AGT, GOLGB1, BACH1, MAP1LC3B, BTF3, TFF3, MAPK14, UBL5, PSMA7, CD302, GRAMD2B, VWA8, TIMP1, UBR3, PLOD2, EHMT1, CNIH1, TUFM, APLP2
